Paper: PMC10760965
Source: Rummagene, which extracts columns of genes from supplementary tables. Genes are given as human symbols even where the study used another organism, and not in the table's order.

Column: jci-134-171235-s250.xlsx-Sheet1-Unnamed_12
Caption: Supplemental table 5
Genes (615): FTMT, ZNF318, DNAAF2, NAA60, TRIP6, BTBD8, ABHD4, CHIC1, RBM15, ZNF280A, CAMSAP1, DBF4, HELZ, PRRT4, ITGB1, HMGB1, WDR1, PPP1R10, PRKCA, BAZ2A, SFN, CSDE1, CHRFAM7A, DDX39B, VMP1, GPAT4, PAPSS1, KCND1, PRMT3, NIPSNAP3A, FUBP1, REEP5, APTX, UBE2H, TPI1, RBM17, TMEM38B, RPH3AL, DENND1C, APBA1, PRP4K, FOSL1, MAP3K7, SLC17A1, PNPLA6, TRIM45, PLEKHG4, PI4KB, HIPK2, POLR3E, PRKACA, ITM2A, DNAJC24, KMT5A, PRDX4, PAFAH1B1, ELP1, SUZ12, SLC24A2, CAP2, SMNDC1, PRPF38B, USP30, TGFB1I1, VPS35, ADCY3, QSER1, MTA3, RPL27A, TAF12, ANXA1, ATP2C1, SAR1A, CELF3, SRSF1, SAMSN1, BIRC7, PPP1R2B, ABCD1, SPSB2, ZDHHC7, IQSEC2, RPS29, RBFOX1, CCNQ, SULT1E1, KAT7, CD63, EPB41, ILK, NAV1, PPP2R1A, EDC4, TBC1D10A, CKB, UNKL, FAU, CHL1, EIF1AX, DIRAS1, SEMA3A, TOP1, ATP5ME, COPA, FOXP2, ABCC11, PXK, SUPT20H, SLC11A1, PSMD1, TMEM41B, DDX18, FNIP2, ATN1, PPP2R5A, C3, EIF2AK3, GLUL, SYAP1, KMT5B, CCNG1, STRN, KDM4C, PRICKLE1, SSH1, CHCHD10, SLC36A1, ANXA8L1, EIF4E3, ENO4, PRKCI, PIAS3, ATL1, MAP3K12, VCP, PGRMC2, FLOT1, MAPK1, DARS2, CYRIB, RPL21, APEX2, CUL2, TADA2A, HARS1, SAP18, CPD, NFKBIA, JAZF1, NDUFB10, TARS1, PIK3C2A, TARDBP, WASF1, DPEP2, FHL2, CDK5R1, NSA2, TBC1D1, GAB2, LMNA, ARL17B, LAPTM4B, SNAP23, PRPSAP1, RPL17, KDELR1, TRMO, SLC41A1, ERAP1, TUFM, AJM1, ARB2A, CLK4, AMPD1, MICAL1, ERC1, CDK15, TCF25, SHROOM4, ATP8A1, ENTPD4, PHB2, MEPCE, SLC25A4, CDR2, ZFPM2, PROM2, GNB4, MARK4, RIN1, GABARAPL2, RPL13, ARL8A, DNM3, CPT1C, TMEM234, SCP2D1, SLC24A1, PDE4A, XPO5, SCRT1, MIX23, CASK, TEAD1, UBTD2, NUAK1, RGN, TMBIM6, MOB2, ZDHHC6, SCG5, TRA2B, ALDH1A2, BLK, FECH, EIF4A1, DDX17, SUV39H1, DNAJB4, RAB11FIP3, CASS4, PPP4R3A, ANP32A, RAD23A, TMEM120A, LMO3, LIPE, CTNNA1, MTUS2, NFX1, AKIRIN2, MBD3L1, CSNK2A1, RAP2C, FAM193A, OTOP1, ARHGEF7, SLK, NLK, LANCL3, PRKCD, EDF1, MARCHF3, RPS6, PIH1D1, TMEM214, RPL5, GANAB, PTEN, RBBP6, USP2, NXF2B, HSFX1, ATP6V1B1, RPS10, DIAPH3, CELSR1, L3MBTL2, TIA1, VPS37A, CSNK1G1, ALDOA, USP6, EIF4G2, PPP1R14A, DSCAML1, SEPTIN3, ATE1, ARHGEF9, SLIT1, EEF1A1, AP2A1, OSBPL9, PHPT1, PTPN3, PIK3R1, PKN3, RSKR, WAS, PTPRG, MAP3K15, VAMP1, RNF11, GTPBP1, NCOR1, RBM26, KHDRBS2, MAPKAPK2, FOXK1, MAPK10, MAP2, BHLHE22, ADAR, REEP2, DCTN3, HSPA1A, PPP2CA, NDRG2, BECN1, ANKRD13A, PFN4, SLC12A9, RRBP1, RCOR1, BAG6, TFDP1, PUM1, EPHA6, DST, GPR158, TENT4A, COA8, TENM2, TRIR, MEX3D, ABL1, SF3B1, STAU1, OTUD5, IFI30, MAST1, FAR2, HMGB4, NISCH, ERGIC3, SERP1, PPA2, RASGEF1A, RALGPS1, MYO18B, SCCPDH, ERH, C2CD2, BTF3, ATP5MC1, SVIL, DYNC1H1, NPEPL1, U2AF2, NHS, KCNG3, SH3GLB1, RPL19, FEZ1, CTBP1, SRF, FAXC, SAC3D1, ZEB1, VDAC1, SLC35F6, TK2, HECW1, ZNF609, DAG1, ARHGAP36, ROBO1, ATP5MF, ACTN1, SYNGAP1, UBB, CHD6, CYB5B, THRSP, STX10, H4C16, TRIM3, MTSS1, JPT2, GSTZ1, UQCRH, MIER3, SKP1, DNAJC12, UBE2I, ADD1, OXR1, KANSL1, GSK3A, TOMM22, SLC30A1, MOSPD2, USP36, CSK, FURIN, CSRNP1, MSI2, CBL, MTMR9, ARHGAP35, NRG1, TMEM94, MACO1, UBE2V1, SMAD1, BZW1, KCMF1, NKAIN4, UBE2W, SIM2, IDH1, PNISR, SLC71A1, C1GALT1, ZC3H4, WDR26, DDR1, RPS15, TMSB10, KYAT1, FAIM2, ST13, XPO7, RAB17, TMEM165, DENND5A, RHOA, HDLBP, TPM1, HECA, NT5DC4, BAHD1, NUP98, XPC, RPL12, COA7, BCL11A, RPL36, H3C14, COXFA4L2, RPL28, DYNLL1, SERGEF, PRKAR1A, EI24, RPL15, NR1D1, ZDHHC5, PAN3, ECE2, EIF4G1, TUBB2A, SENP6, HNRNPA3, PLIN3, MSANTD1, RPL37A, SMG5, KCNK15, MTPAP, PSME1, MBNL2, TP53INP2, TRIO, BLMH, UNC13B, ZNF821, RPS11, CNOT1, RPS21, RPL18, MYL9, PDS5B, HERC5, DKC1, HID1, CARMIL3, STMN2, BCAP31, DEK, HOMER1, BSG, PPP1R37, BMX, DGKQ, MITD1, DDX6, HABP4, SRRM2, RCAN1, RGS10, RPS5, ACHE, RPS2, ATP13A3, TGIF1, CHKA, GNAT3, RTN1, GRK1, TJP1, COPG1, NPC1, MYG1, KLF11, PRPF39, EPC1, DCUN1D1, RPS7, PRKAG1, RNF13, SYDE1, SORBS1, DDA1, APAF1, GCN1, YTHDF1, SGK1, CIZ1, PPM1F, CCDC6, FBXO28, RBM14, JTB, CUL3, STK39, SPTB, CSNK1A1L, ATRX, PCBP1, AARS1, CCP110, NAP1L1, MYL6B, COPZ2, PPP1R12C, MAT1A, SMARCA2, KANSL2, TAOK2, TXNRD1, SLC7A10, DPH6, RPL29, EFR3A, PHF20, XPO6, CCNA1, DOT1L, PDPK1, CIAO3, ATP6V1E2, RPS14, SEPHS1, CLTA, SARM1, SMARCA1, CLSTN1, AGPAT4, AEBP2, AKAP1, PTP4A1, PSMF1, RPL32, DYRK1A, EIF4H, NFE2, LPIN1, PLEKHA4, PRKAA1, UBAP2, PSMA5, USP16, GRAMD2B, QKI, WIPI1, HNRNPLL, RNF7, XPNPEP1, GPS2, NRF1, NCAPH, CCNT1, AP1G1, RPL13A, WTAP, SLC2A1, NAE1, CCDC93, RPL7A, MINK1, BMPR1A, HSPD1, NOSTRIN, PAK5, G3BP2, MKLN1, PROX2, MED1, ANKLE2, ASXL1, COX4I2, MED13, BBX, NECTIN3, DNAJA2, RAB35, LETM2, RPS19, RPL8, HCFC2, P4HA3, SRPK1, BNIP3, CADPS, RPS15A, LIMCH1, RPL11, RASL10A, SLC25A3, RBPMS, CNOT7, RBM39, NDUFS7

Column: jci-134-171235-s249.xlsx-Sheet1-Unnamed_12
Caption: Supplemental table 4
Genes (156): SLC35F6, SYDE1, PRPF39, PIAS3, DDX18, CUL2, DGKQ, RPL29, NAB1, FRMPD4, DST, ATP6V1B1, H4C16, C1GALT1, HCN4, ILK, RPL28, QKI, GTPBP1, COPZ2, MAP7D1, RPS10, OAZ1, RPS19, SLC44A4, GCN1, CLTA, GLYCTK, SLC13A1, CNOT1, ARHGEF7, DNAJC12, GABRQ, CSDE1, CHRNA6, DDX17, SIM2, ROBO1, RBM12B, PIP4P1, SMYD4, RBMS3, UNC13B, GNB4, IDH1, RPS15, LNPK, BSG, CHL1, STX12, NT5DC4, H3C14, ATP12A, ATP6V1E2, LANCL3, CASS4, UQCRH, RPRD1B, WIPI1, SAP18, SEPTIN3, ARPP21, ZDHHC7, CSNK1A1L, CPLX1, GBA2, WAC, NARS2, RPS15A, LDB1, RPS11, ST13, STIM1, ATP5IF1, PPP1R10, EIF4A1, BMP2K, HSFX1, EIF4G1, DPEP2, NECTIN3, CADPS, RPL13, VCP, FAU, NR1D1, BECN1, TMEM94, SERP1, BTBD8, CCT3, RAN, SVIL, PSMA5, ALDH1A2, LMO3, PROM2, SMARCA1, ATP5ME, RBM15, ARL8A, TARS1, APEX2, DYNLL1, JPT2, TJP1, TMOD1, BCAP31, FANCI, OTOP1, RPL12, PSME1, KCTD2, ARPP19, TRIP10, RPS6, FAIM2, SYAP1, CCNQ, DIAPH3, PRKACA, ZNF569, RHOA, NOS1AP, SRRM2, DNAJC5, ATRX, NCK1, CDK15, PPA2, CDC50A, GSK3A, DPH6, CBL, TPD52, TRIM45, KIAA0930, SMARCA2, CCDC102B, RBFOX1, NPC1, ARHGEF9, CTSK, RBM26, MKNK1, HSPH1, CKB, DEK, TP53INP2, ATP5MC1, SLC24A1, PRKAR1A, GRIN2A, SF3B1, RPL7A, U2AF2

Column: jci-134-171235-s251.xlsx-Sheet1-Table_S6_Differentially_used_exon_bins_detected_in_hPSC_isogenic_model_with_24_samples_supported_by_at_least_two_algorithms_q_0_01
Caption: Supplemental table 6
Genes (38): RPL37, ANAPC5, JMJD1C, HNRNPA1, UBR4, HNRNPH1, AASS, CNOT3, MGRN1, DIAPH2, OTX2, SEC11A, RBM3, AFDN, OBSCN, KIF1A, PHB2, SMARCA4, POU5F1, TFDP2, EPB41L2, CALM2, TCF19, DKC1, UBA1, ZSCAN10, RPS24, DNAJC21, PDCD5, CBS, SLC20A1, ASPH, HGS, SNX9, POLR1D, PSMD11, AGAP3, RANGAP1

Column: jci-134-171235-s251.xlsx-Sheet1-Unnamed_1
Caption: Supplemental table 6
Genes (39): SEC11A, PDCD5, PHB2, ASPH, MATR3, DNAJC21, CALM2, SMARCA4, DIAPH2, TFDP2, OTX2, SLC20A1, AGAP3, SNX9, JMJD1C, KIF1A, CBS, RPS24, RBM3, DKC1, TCF19, POU5F1, CNOT3, AASS, ZSCAN10, POLR1D, RANGAP1, HGS, PSMD11, UBA1, AFDN, RPL37, ANAPC5, EPB41L2, MGRN1, UBR4, HNRNPH1, HNRNPA1, OBSCN
